Paper: PMC11928621
Gene lists read by software from the paper's tables and supplementary files (Rummagene). Names were converted to human gene symbols, whatever the organism studied; row order is not kept.

Column: 41467_2025_58087_MOESM1_ESM.pdf-1-Protein_name
Genes (6): ADGRD1, ADGRG1, ADGRG2, ADGRG3, GCGR, SCRT1
